Gene lists read by software from the paper's tables and supplementary files (Rummagene). Names were converted to human gene symbols, whatever the organism studied; row order is not kept.

Genes (22): ALDH1B1 ARG1 CCR2 CTH DDX4 EDN1 F7 HMOX1 HYAL1 IFNB1 IL10 IL1A IL33 IL36G IL7R LAPTM4B MT-CO2 MYC NPC1 PECAM1 SRC TNC
Column: PRP2-5-e00337.nxml--Gene
Caption: were detected either by quantitative RT‐PCR or Western blotting, respectively. As shown in Table **2**  Affected genes related to inflammationLPS alone /controlIL33IL7RIL10ARG1TNCALDH1B1CTHMYCF7SRCIFNB1PECAM1CCR2DDX4HMOX1NDST1HYAL1LAPTM4BNPC1

Genes (19): ALDH1B1 ARG1 CCR2 CTH DDX4 F7 HMOX1 HYAL1 IFNB1 IL10 IL33 IL7R LAPTM4B MYC NDST1 NPC1 PECAM1 SRC TNC
Column: PRP2-5-e00337.nxml--Symbol

Paper: PMC5684866
